Gene lists read by software from the paper's tables and supplementary files (Rummagene). Names were converted to human gene symbols, whatever the organism studied; row order is not kept.

Genes (57): CSNK1G2 GRM8 CAMK2B H6PD LMLN CYP3A5 MMP9 CAPN2 MLKL ABCA4 FOLR1 MED16 ENPP3 CACNA1B ALDH4A1 CHRNB2 NME4 ARHGEF6 HARS2 CHRNA1 DGKQ KCNK4 CTSA MTHFD2 IBSP GALK2 MC2R ALDH1B1 KCNE2 MMP27 CAPN13 DUSP22 ATP8A2 ALDH1A3 MAPKAPK2 CARD9 EPHB2 ADAM10 GABRD ACOXL AADAT KLK5 EPHA1 ADAMTS17 KCNG1 ASIC1 COX8A MST1R CAPNS2 ABCA8 KCNK9 ABCC8 MMP3 DMPK GCDH CATSPER2 ECE1
Column: v1.xml-TABLE_1-Symbol

Genes (56): SLC6A2 STK24 SLC18A2 SLCO4C1 PTPRA TMPRSS9 UCK1 PDE11A NME6 ROR2 TRPC3 PRPS1L1 SRM TLL2 RFPL3 PDE4B TRPC4 TSSK6 SLC6A3 STX4 PDE4D SLC4A9 SLC15A1 TRPC1 SLC27A3 PRSS1 OFD1 SLC6A1 STX11 PTPN9 PAK4 SLC19A1 PIGH TRMT1 WNK1 STK39 SLC16A3 TTL PDE6C SKP2 SLC25A22 PDE2A SLC10A1 SLC44A5 VAV3 PCCB SLC1A6 TRIB3 PIP5K1B PAK1 REV1 SLC17A5 OAS3 PKIA TAP1 WDR31
Column: v1.xml-TABLE_1-Symbol_1

Genes (13): PDE4B MST1R ALDH1A3 MAPKAPK2 PDE11A ABCA4 MMP9 KLK5 ABCA8 PAK4 PDE4D CHRNA1 ABCC8
Column: v1.xml-TABLE_2-Target_gene_symbol

Paper: PMC2782411
